Paper: PMC8960857
Gene lists read by software from the paper's tables and supplementary files (Rummagene). Names were converted to human gene symbols, whatever the organism studied; row order is not kept.

Column: fonc-12-823831.nxml--Gene
Caption: CPT1A, IDH3A, and ETFB. The LASSO correlation coefficient of each MRG is shown in **Table 2**  The MRGs in the prognostic classifierHRHPDLCPT1AIDH3AETFB
Genes (5): HR, ETFB, HPDL, IDH3A, CPT1A

Column: DataSheet_1.csv--Symbol
Caption: localization, a total of 1,136 mitochondria-located genes were downloaded from MitoCarta3.0 (14) (https://www.broadinstitute.org/) ( **Supplementary Table 1**)  MRGs list from MitoCarta3.0  Click here for additional data file
Genes (1134): CPT1B, UQCRH, ECH1, SPIRE1, IDH3G, TOMM70, HSD17B8, ALDH3A2, SDHC, ACCS, ACOD1, CHCHD5, PICK1, BCKDHB, POLRMT, RTL10, MTX2, ATP5F1C, ABAT, ERAL1, ATPAF2, SDHA, HAO2, PEX11B, COX7A1, NUDT19, DDX28, CYP27A1, OCIAD2, MRPS31, ACADL, MRPL52, ISCA2, SMDT1, C6orf136, COQ6, DGLUCY, MRPL2, TMEM14C, SDHAF2, ATP5MG, NDUFA12, UQCR11, SLC25A12, SOD1, VDAC2, NAXE, ADCY10, GLUD1, MGME1, COQ5, FABP1, GOLPH3, SOD2, COX19, GHITM, SPATA20, ACSF2, ATP5MC3, NOCT, GFM2, COX8C, LARS2, COX15, STOM, FOXRED1, UQCRC1, SLC25A11, MTCH2, AUH, NDUFC2, NDUFS7, ATP5PD, FDXR, DHRS4, PPM1K, NUDT9, AGK, NDUFA13, MPST, MCUB, MIMS2, DAP3, AASS, SFXN3, PANK2, HAGH, MRPL53, GADD45GIP1, MT-ND2, LAP3, HSDL2, MSRB2, MRPS18C, DNAJC15, PAICS, MRPS18A, YARS2, ETFRF1, MICOS13, NEU4, SLIRP, PRORP, MMUT, TIMM10B, MAIP1, COA5, PRELID2, TRMT1, CCDC90B, OXCT2, OXCT1, ALAS2, NAGS, OCIAD1, NDUFAF4, BIK, COX20, DHX30, MRPS7, SMIM20, OSBPL1A, ACACB, UQCRFS1, BCL2, NDUFS8, CYP11A1, FAM162A, ARMCX2, SLC25A47, COASY, NDUFA6, ATP5MF-PTCD1, NLN, MOCS1, ATP5MF, GLRX5, MT-CO3, FASTKD5, BAD, MTCH1, PDK3, HSD17B10, MRPL15, PISD, NME6, CROT, MRPL14, NDUFB1, COX7A2, TIMM23, UQCRC2, MTRF1, DMAC2, NDUFB2, DNAJC28, TMEM143, CMC4, ATAD1, MRPL40, ACSM2B, MRPS23, GUF1, TAMM41, MRPL24, ARMCX6, GPT2, NDUFAB1, SERHL2, HTRA2, TOMM22, RAB5IF, CMC2, ALDH18A1, NAXD, PTGES2, ATP5MK, PRODH, TUFM, MICU3, IMMT, CSKMT, ACAA1, METAP1D, TIMM10, AIFM2, PRSS35, QTRT1, MTFR1, CA5A, AK4, ANTKMT, GFER, MRPL10, ACAA2, TSTD3P, MRPS35, SCP2, SLC25A45, MCCD1, ABCB6, ARMC10, ADCK2, LDHD, DBI, MCUR1, MFF, MRPS18B, MIPEP, ME3, MRPL1, HSDL1, GTPBP3, PARL, LYPLA1, MUL1, IDH3A, TOMM20, TIMMDC1, MPC1L, ETFBKMT, PYCR2, SLC25A36, PABPC5, NDUFA9, FPGS, CMC1, CEP89, NT5DC3, COX11, NDUFA11, GLS, MRPL19, ELAC2, APOO, FASTKD1, TIMM29, MRPL57, THNSL1, SPG7, OXSM, ACAD11, ATAD3B, GRPEL2, SLC25A32, ACSM3, ACSM2A, NDUFS6, RNASEH1, ALDH4A1, COQ10A, METTL4, GLUD2, MRPL44, UQCC2, COX4I1, MRPS15, TXN2, TXNRD2, FASN, FAM185A, ATPSCKMT, PTPMT1, MRPS5, BDH1, NDUFA3, DCXR, SLC25A43, CYP11B1, SLC25A33, TIMM9, ATAD3A, NUDT13, SLC25A48, SLC25A25, NDUFB6, ACADSB, ECI2, SDHAF3, HSPA9, SLC25A31, MICOS10, STYXL1, EPHX2, OGDHL, SLC25A39, MRPL58, C15orf61, MECR, UCP3, SPR, BNIP3L, TIMM22, PIF1, PGAM5, ACOT11, BCL2L2, COX18, UCP2, PRELID3A, GOT2, SLC25A19, CASP9, NRDC, MTG2, COX7C, MTERF4, COX4I2, TST, SLC25A37, MTHFD1L, POLDIP2, MGST1, XPNPEP3, AADAT, PHYH, SND1, GPD2, GRHPR, ATP5MC1, MRPS30, SIRT5, ACOT9, GPX4, PDHB, COX5A, ABHD10, BCL2L13, USP30, ALKBH1, DMAC2L, ACSS1, ALDH1L2, MRPL27, GUK1, TFAM, TMEM70, MTFR1L, MCU, ACOT2, BID, MAOB, TMEM126A, SARDH, ETHE1, SIRT3, TRNT1, FHIT, IDI1, NME3, ARMCX3, FDPS, SIRT4, MARS2, CCDC127, RMDN3, SAMM50, HCCS, HMGCS2, GSR, HIGD1A, NLRX1, SFXN4, HTD2, NDUFA7, CHCHD2, TOMM7, EFHD1, PLPBP, BCS1L, GFM1, NDUFB3, MGST3, OXNAD1, SLC25A44, SLC25A13, CASP3, SPTLC2, DCAKD, PTRH2, SUOX, BAX, VARS2, ATP5IF1, AIFM3, AK3, ETFB, GARS1, CHCHD4, SDHD, SARS2, BCO2, MRPL32, TMEM186, PUSL1, MT-ND5, PCK2, ATP5F1A, SDHAF1, MTHFD2, SPHK2, NIF3L1, LONP1, COMTD1, RPUSD4, GLS2, AK2, BBC3, PDK2, NMNAT3, COXFA4L3, GSTK1, BOK, LACTB2, SDHB, BCL2L11, ACSL6, ACAD10, L2HGDH, RIDA, PLSCR3, NBR1, COXFA4, HARS2, MRPL12, KGD4, PDE2A, NDUFS1, FASTK, PDE12, TEFM, SLC25A18, COQ4, PYCR1, DMGDH, PPA2, BCKDHA, SDR39U1, CDK5RAP1, COX7A2L, NDUFA1, C8orf82, GRSF1, ADHFE1, IDE, LYPLAL1, OPA1, MRPS12, ABCD1, REXO2, MRPL4, DMAC1, AURKAIP1, COMT, ALDH2, MRPL21, UCP1, NSUN3, NDUFAF8, FKBP10, GLYAT, TRAP1, NSUN4, COX6A1, MCCC1, MCCC2, FTH1, MTERF3, PTCD3, MPV17, PRDX4, ACLY, COA8, LYRM4, COQ3, YME1L1, MRPL22, SLC25A38, MSRA, SPATA19, PARK7, CLPB, PUS1, PDF, VDAC3, NIPSNAP1, ATP5F1E, ACP6, MRPL34, TOMM5, MIEF1, EXD2, HADHB, MRPL28, MTARC2, DNAJC11, FMC1, SLC25A24, MRPL16, GTPBP10, MRPS6, PRKN, CLPX, COX6B2, SLC25A15, MT-CO1, VDAC1, PINK1, MFN2, CAT, MRPL42, PRELID3B, SLC25A28, POLB, GSTZ1, DNM1L, PTCD1, DARS2, C5orf63, NADK2, RHOT2, MFN1, MIEF2, PET100, MUTYH, RHOT1, RPUSD3, NDUFAF2, COA6, SFXN1, IMMP2L, MISO1, MRPL17, TMEM11, SUCLA2, TRIAP1, NFU1, SCO2, TRMT10C, CHDH, ACSF3, COX8A, RFK, FASTKD4, TIMM17A, TRMT61B, FAHD1, TK2, NDUFAF3, FDX1, COA3, CKMT2, COA7, MCEE, AGMAT, PHB2, TOP3A, FASTKD2, NIPSNAP2, MRPL46, ALDH6A1, CYCS, LETMD1, ABHD11, MMAA, SLC25A53, LIAS, MPV17L2, CHCHD1, MLYCD, PIGBOS1, TWNK, SLC25A51, SSBP1, CPOX, TMEM205, MMADHC, MSRB3, MTRES1, PGS1, DNLZ, MTIF3, PCCA, MRPS9, GCDH, CYP11B2, PC, NUDT8, CASP8, HSPD1, MT-CO2, HSCB, HSPE1, MRPS21, PAM16, CYP24A1, MTHFS, BCAT2, MRPS24, CPT1C, TOP1MT, ISCA1, CRY1, CA5B, HPDL, ACAD8, PXMP2, RCC1L, SNAP29, GPAM, HEMK1, KMO, GDAP1, RTN4IP1, PDSS1, SLC25A26, MRM3, DLAT, AKAP10, GLOD4, ACSM4, DHODH, MIX23, DNAJC4, NUDT5, IVD, ECSIT, SLC25A20, MRPL37, RSAD1, AMACR, C2orf69, SERAC1, ATP5MC2, TIMM13, CYB5B, MRPS11, TMEM126B, GATB, HIGD2A, PRDX3, COX6A2, MTHFD2L, PARS2, MRPS28, DHRS1, BPHL, MICU1, DNA2, LRPPRC, QRSL1, COQ2, MRPL38, MRPL11, COX6B1, PCBD2, MTX3, ALAS1, MRPL41, LIPT1, YBEY, MRPS14, AFG1L, TDRKH, COQ8B, CHCHD7, SLC25A27, OMA1, CCDC51, THEM5, MYG1, ABCB8, ARF5, RDH13, PNPT1, GCAT, TOMM34, DGUOK, SLC25A46, BOLA3, MRPS26, RDH14, NUBPL, ACOT7, NDUFV1, COX16, PDHA1, MMAB, SUGCT, MIGA2, SLC25A1, TRMU, MTFP1, MRPS16, COX7B, LACTB, FECH, ISCU, SUCLG2, HMGCL, PTRH1, CMPK2, MRPL33, PRODH2, TSPO, NDUFB5, MARCHF5, MAOA, PDP2, MICU2, ATP5F1D, GPX1, SLC25A41, ATP5ME, ABCD2, ACSM5, FLAD1, WARS2, GLRX2, NME4, SHMT2, ACADS, METTL5, GCSH, FTMT, ECHDC3, NOA1, DHRS2, SLC25A29, NDUFB7, NDUFB11, MTPAP, TSTD1, COX14, SURF1, COX17, DECR1, AHCYL1, DHRS7B, ALDH9A1, TACO1, ATP5PB, GLYCTK, PMPCB, PLGRKT, ATP23, RPIA, ACACA, CHCHD6, COQ7, SLC25A22, NDUFC1, CYC1, ACAD9, QDPR, NDUFAF1, PNKD, GATD3, AGXT2, MRPS22, SLC8B1, MRPL23, GATC, PET117, MGARP, SUPV3L1, THEM4, AGPAT4, MTX1, PDHX, ATP5MJ, METTL15, SLC25A5, HADHA, HIBCH, CLYBL, ENDOG, OXR1, SCO1, DELE1, RMND1, FDX2, MRPL36, ECHS1, APEX1, ACSL1, MRPL13, OGDH, COX10, FASTKD3, MRPL45, NDUFB4, BCKDK, ATP5PF, DIABLO, PXMP4, ABCA9, PRDX2, PDK1, IDH2, MRPL48, ACSS3, SFXN2, VWA8, MRPS34, D2HGDH, ANGEL2, SLC25A3, LYRM9, SEPTIN4, NT5DC2, CS, NFS1, AGPAT5, STARD7, MPC2, NDUFB9, MRPL47, MRPL20, COQ10B, CISD1, CPT2, GPAT2, PCCB, NDUFS3, DUS2, LIPT2, MPC1, MRPL30, MT-ATP8, TIMCC, PLD6, TFB2M, CISD3, MRPS17, POLG2, PNPO, SLC25A16, NDUFV2, COX6C, LDHB, SLC25A6, ATP5PO, TIMM8A, PHB1, NDUFAF7, ATP5F1B, YRDC, OXLD1, UQCC3, ME2, SLC25A30, AKAP1, LDHAL6B, DMPK, PRDX5, CPT1A, SLC25A35, UQCR10, NIPSNAP3A, CRAT, PPTC7, SLC25A40, TOMM6, LIG3, HIBADH, NT5M, ACOT13, IFI27, HINT1, DLD, NUDT6, CPS1, MRPL43, RECQL4, FKBP8, EARS2, MRPS27, ALDH1B1, MRPL49, TMEM177, NDUFAF6, MRPS2, SMIM8, RBFA, RARS2, NIT1, HSD17B4, TRMT5, COA4, TOMM40L, ACAT1, MTERF1, TIMM21, AMT, COX5B, METTL17, TOMM40, CKMT1A, AFG3L2, STX17, ECI1, NUDT2, COX7B2, NDUFV3, BCL2L10, GATM, HINT3, SLC30A9, OTC, ACO2, SDSL, DBT, NGRN, BNIP3, AIFM1, MIMS1, CRLS1, SFXN5, BLOC1S1, HADH, OPA3, COQ8A, PMPCA, EXOG, PMAIP1, HDHD3, STAR, NARS2, ASPNAT, TIMM17B, MTERF2, NDUFA10, MCAT, SLC25A23, NDUFB8, ARMCX1, TARS2, COA1, TRIT1, FXN, MRPL51, GLDC, MT-ND4L, ROMO1, HEBP1, OXA1L, C1QBP, UQCC1, PRKACA, MT-ND4, SELENOO, MAVS, CBR3, MTFR2, DTYMK, THG1L, UNG, ALDH7A1, SYNJ2BP, ISOC2, HOGA1, MRPL18, NTHL1, MT-ND3, SDHAF4, AARS2, MRS2, MIGA1, MRPS33, MYO19, MTRFR, GRPEL1, MCL1, SLC25A4, LYRM7, SPRYD4, TIMM44, SQOR, PYURF, ARL2, TRUB2, ALDH5A1, FBXL4, MRRF, SLC25A52, TSFM, EHHADH, NDUFAF5, BAK1, NIPSNAP3B, PPIF, PTGR3, SLC25A34, FARS2, PREPL, LETM1, HINT2, ALKBH7, ADCK1, HDHD5, SPHKAP, TIMM50, AGXT, COQ9, MRPL50, DNAJA3, DHTKD1, ABCB10, LETM2, MTRF1L, MRPL9, ABCD3, MTO1, IARS2, MTARC1, ACADVL, MRPL55, MTG1, RAB24, MRPL35, MTIF2, CHCHD3, TIMM8B, IDH3B, OGG1, SETD9, MTFMT, MT-ND1, VPS13D, PRXL2A, BCL2L1, MDH2, FIS1, ATPAF1, AKR7A2, UQCRQ, NDUFS4, ABCB7, SLC25A10, CLPP, NSUN2, MRPL39, PRELID1, DUT, FUNDC2, MCRIP2, HTATIP2, CBR4, MPV17L, MRPS10, FAHD2A, PDK4, MRPL54, NDUFB10, POLG, PDSS2, SLC25A21, MT-ATP6, DLST, ECHDC1, TFB1M, TMLHE, MRM1, TTC19, SUCLG1, OSGEPL1, UQCC4, SLC25A14, TOMM20L, BCL2A1, CKMT1B, PITRM1, IBA57, PPOX, PDPR, AKR1B10, PDP1, SLC25A42, ALDH1L1, ETFDH, PNPLA8, DNAJC19, ADCK5, NDUFS5, PTCD2, KARS1, METTL8, POLQ, ETFA, TRMT2B, DNAJC30, OAT, TXNRD1, CRYZ, BOLA1, MT-CYB, NDUFS2, FH, LYRM2, PRIMPOL, ARG2, NNT, MALSU1, MRPL3, ACSM1, FUNDC1, ECHDC2, UQCRB, NDUFA8, APOOL, NDUFA2, NDUFA5, IMMP1L, CYB5R3, ACADM, KYAT3, CHCHD10, PRDX6, CYP27B1, LYRM1, PDHA2, RMDN1, CHPT1, MRPS25, STOML2, MRM2, TCAIM, MACROD1, TMEM65, GTPBP6, NIT2, CARS2, MT-ND6

Column: DataSheet_2.csv--gene
Caption: downregulated ( Figures 1B –D ). Detailed information on DE MRGs is given in **Supplementary Table 2**  Differential expression list of MRGs  Click here for additional data file
Genes (414): ACAA1, PRKACA, MT-ND6, MICOS13, IDI1, ALDH5A1, NSUN4, NDUFA3, ATPSCKMT, CHCHD10, GFM1, NUDT13, LYRM7, POLG2, NDUFS1, PDE12, NDUFA7, GLYCTK, ABHD11, ACCS, PRELID1, MTFR1, NDUFS6, GPX4, CMPK2, AKAP1, BCL2L10, NDUFA2, DNAJC19, L2HGDH, MYG1, GRPEL1, MMAA, GUF1, NIPSNAP3B, ECSIT, HPDL, SFXN2, PAICS, HMGCS2, CPT1A, XPNPEP3, DMAC2L, HTATIP2, MOCS1, NDUFB10, PINK1, ACSS3, TIMCC, PDE2A, IVD, MUL1, FBXL4, MGST1, DECR1, SLC25A39, MTFR2, ALDH1L1, ACADS, CYP27A1, MRPL3, ASPNAT, ALDH6A1, CYP27B1, RAB24, NDUFA11, ALAS1, TIMM21, MYO19, STX17, BCKDHB, TFB2M, SLC25A43, PTCD2, FASN, SOD2, CKMT1B, MRPS28, OXR1, ALDH18A1, ATP5F1D, OSGEPL1, NOCT, HINT1, SURF1, MTX2, HIGD2A, BDH1, CYP11A1, ADCK5, FASTKD2, TRMT5, NDUFS7, ETFB, NEU4, HAGH, COA7, MRPL23, UQCRB, PRODH, GLS, MRPL55, PTGR3, MT-ND4, AK2, COX6A1, ACACA, EARS2, CHDH, GLRX5, ABCB10, NLN, AK3, SFXN4, ATAD1, MT-ND5, COQ8B, UQCRC1, NIT1, MTCH1, DARS2, C2orf69, EXD2, SQOR, SCO1, IFI27, BOK, MICU1, MPV17L, ACSM3, TRUB2, CPT1C, LYRM1, MTERF3, UQCR11, TRNT1, APEX1, PTCD3, C5orf63, PC, ACSL1, ALDH1L2, BCL2L11, MRPL50, TIMM17B, IDE, ARMCX1, COX6B1, THNSL1, CRYZ, DHRS1, MSRB3, ABHD10, IMMP2L, ACADM, RIDA, STAR, NDUFB8, STOM, SYNJ2BP, DHRS2, ALDH2, MISO1, MAVS, SLC25A4, PDK3, POLQ, RTL10, FKBP8, NDUFB11, MRPL13, IMMP1L, TOMM20, LARS2, TTC19, PRELID3A, OPA1, DNM1L, CLPP, PRELID2, BCL2A1, COX6B2, GRPEL2, UNG, PPM1K, SLC25A32, NUDT6, COMTD1, SLC25A44, MCUR1, GUK1, SLC25A45, GPAM, PNPT1, PARS2, MTIF2, PDP2, DMPK, RAB5IF, PRDX5, MIGA1, IDH3G, MTHFD2L, MTERF1, DUS2, ANTKMT, SDHAF1, COXFA4L3, PTRH2, MRPL19, EPHX2, SMIM8, SERHL2, MARS2, COX5B, TEFM, METAP1D, SEPTIN4, PMAIP1, TMEM65, FASTK, HSD17B10, MCCC2, AFG3L2, FASTKD1, HSDL2, NME3, TSPO, TOMM70, DNLZ, ANGEL2, TWNK, SLC25A28, RFK, OXLD1, APOOL, AK4, PUSL1, IDH3A, ACOT11, MTG2, NDUFB6, MTARC1, TSTD1, SLC25A37, PYCR1, METTL8, HTRA2, PISD, AURKAIP1, MFN2, NT5M, GADD45GIP1, BLOC1S1, BAX, PRIMPOL, MRPL41, MCCC1, ALDH1B1, SLC8B1, NUBPL, ALAS2, HIBADH, ALDH7A1, NDUFAF6, LIG3, SELENOO, ACSL6, NARS2, BCL2, TMEM177, MRRF, NIT2, MT-ATP8, COX6A2, LRPPRC, NDUFA5, GFM2, RECQL4, TRMT10C, BCKDHA, ABCD3, DNAJC4, PLGRKT, DNA2, RDH14, MTO1, MAOB, AADAT, NDUFAF1, NNT, CISD3, ACOT9, BCKDK, MLYCD, FTH1, EXOG, EHHADH, TMEM11, HIBCH, MTX1, CHPT1, SDR39U1, VPS13D, COQ10B, PCBD2, PTRH1, MT-CO1, MRPL54, COX6C, SPR, BNIP3L, BCL2L2, NAGS, GLUD2, TOMM5, NDUFB7, GTPBP10, MRPS30, PLSCR3, NMNAT3, LACTB2, MTHFS, PREPL, MIGA2, NT5DC3, BBC3, SLC25A25, MT-ND4L, DGUOK, TIMM8A, NDUFA13, TOP1MT, TST, SDHAF3, SLC25A46, PYURF, HADH, MAOA, COX7B, MTFP1, MRPL53, MIMS2, SLC30A9, PRDX2, ATP5F1E, TRMT61B, NADK2, CYP11B1, MTHFD1L, LYRM2, ABCA9, LIPT2, RHOT2, PDP1, GPD2, BAD, METTL5, ECHDC3, BAK1, DUT, ABCB6, NIPSNAP3A, SUCLA2, MTPAP, FIS1, MSRB2, ARMC10, PDK4, ALKBH7, NDUFAF3, MT-ND2, BID, MICU3, SLC25A15, ABCD1, COX8A, DLAT, GPT2, FABP1, SLC25A11, PGS1, ACSM1, SPRYD4, MSRA, BCL2L1, ME3, MRPL28, DNAJC28, C1QBP, ARG2, SLC25A36, AFG1L, ISCU, AGPAT5, DBT, TFAM, ACADSB, ARF5, EFHD1, THEM5, PICK1, SLC25A30, MRPL1, MRPL42, SLIRP, ACADL, METTL15, DCXR, PDPR, SFXN5, LETM1, GCSH, AGXT

Column: DataSheet_3.csv--Characteristics
Caption: differentially expressed genes (DEGs), and 76 of them were significantly associated with OS ( **Supplementary Table 3**)  Unicox analyisis of Differentially expressed MRGs (p<0.05)  Click here for additional data file
Genes (76): EXOG, SLC25A28, MARS2, AK2, LARS2, MTFR2, OXR1, FASTKD2, MFN2, MRPL55, SLC8B1, LYRM2, TIMM21, ACACA, NDUFAF1, L2HGDH, DHRS1, COA7, SLC25A44, CKMT1B, DHRS2, FASTKD1, DNA2, TRUB2, SLC25A32, ATAD1, FASN, ETFB, DNM1L, IDH3A, MCCC1, PNPT1, CPT1A, MCCC2, FTH1, SUCLA2, NUDT6, MRPL50, DLAT, FIS1, RAB24, MTERF3, DECR1, TSTD1, LRPPRC, SYNJ2BP, HPDL, RTL10, PISD, LETM1, BCL2L1, RHOT2, MRPL23, LYRM1, MIGA2, HSDL2, AK3, ECHDC3, TIMCC, ACADM, IFI27, IVD, PINK1, ACSL1, MYO19, SDR39U1, PGS1, AFG3L2, ABHD11, GFM1, MPV17L, RECQL4, MTO1, AKAP1, ABCD3, TWNK
